Paper: PMC9304988
Gene lists read by software from the paper's tables and supplementary files (Rummagene). Names were converted to human gene symbols, whatever the organism studied; row order is not kept.

Column: fendo-13-920167.nxml--Unnamed_0; fendo-13-920167.nxml--Sections
Caption: upper and lower parts of the vertebrae in C6 and C7 vertebrae, respectively ( **Table 4**)  HU value distribution within cervical vertebrae from C3 to C7C3C4C5C6C7
Genes (5): C5, C4A, C3, C6, C7
